Paper: PMC8882778
Gene lists read by software from the paper's tables and supplementary files (Rummagene). Names were converted to human gene symbols, whatever the organism studied; row order is not kept.

Column: fgene-13-832046.nxml--Gene
Caption: on TCGA-KIRC cohort based on 33 prognosis-related NRGs in the univariate COX regression model (**Table 1**)  Prognosis-related NRGs selected by univariate COX regression analysisPLK1BCL2KLF9APPZBP1CDKN2ATNFRSF21CXCL8MYCNSIRT1TLR3TNFRSF1AMAPK8MPGTRIM11BNIP3TLR4ATRXBRAFTRAF2LEF1DDX58USP22SIRT3AXLHAT1HSP90AA1STUB1FLT3TERTFASLGEGFRRIPK3
Genes (33): APP ATRX AXL BCL2 BNIP3 BRAF CDKN2A CXCL8 EGFR FASLG FLT3 HAT1 HSP90AA1 KLF9 LEF1 MAPK8 MPG MYCN PLK1 RIGI RIPK3 SIRT1 SIRT3 STUB1 TERT TLR3 TLR4 TNFRSF1A TNFRSF21 TRAF2 TRIM11 USP22 ZBP1

Column: Table1.XLSX-NRGs-Genes
Caption: Click here for additional data file
Genes (73): ALK APP ATRX AXL BACH2 BCL2 BCL2L11 BIRC2 BIRC3 BNIP3 BRAF CASP8 CD40 CDC37 CDKN2A CFLAR CXCL8 CYLD DIABLO DNMT1 EGFR FADD FAS FASLG FLT3 GATA3 HAT1 HDAC9 HMGB1 HSP90AA1 HSPA4 ID1 IDH1 IDH2 IPMK ITPK1 KLF9 LEF1 MAP3K7 MLKL MPG MYC MYCN NLRP3 OTULIN PANX1 PLK1 RIGI RIPK1 RIPK3 RNF31 SIRT1 SIRT2 SIRT3 SLC39A7 SPATA2 SQSTM1 STAT3 STUB1 TARDBP TERT TLR3 TLR4 TNF TNFRSF1A TNFRSF1B TNFRSF21 TNFSF10 TRAF2 TRIM11 TSC1 USP22 ZBP1
